Paper: PMC12004821
Gene lists read by software from the paper's tables and supplementary files (Rummagene). Names were converted to human gene symbols, whatever the organism studied; row order is not kept.

Column: 13045_2025_1696_MOESM1_ESM.docx-1-Table_S2_Positive_Concordance_Rates_Between_Liquid_Biopsies_and_Tissue_Testing
Genes (5): ARID1A CDKN2A KRAS SMAD4 TP53

Column: 13045_2025_1696_MOESM1_ESM.docx-2-Table_S3_Number_of_Patients_Who_Underwent_Tissue_Biopsy_Testing
Genes (13): ARID1A ATM BRCA1 BRCA2 CDKN2A EGFR GNAS KRAS MET NF1 PIK3CA STK11 TP53
